Paper: PMC11899610
Gene lists read by software from the paper's tables and supplementary files (Rummagene). Names were converted to human gene symbols, whatever the organism studied; row order is not kept.

Column: cancers-17-00836.nxml-Table_3-Unnamed_0
Genes (20): AMER1, ASXL1, BRAF, C15orf40, CDK12, ERBB2, FAS, FLCN, GNAS, HNF1A, MSH6, NKX2-1, PRSS1, RNF43, RPL22, SEC31A, SMAD4, SMARCE1, UGT2B28, ZNRF3

Column: cancers-17-00836.nxml-Table_4-Characteristic
Genes (5): BRAF, ERBB2, KRAS, NRAS, PTEN
